Paper: PMC4072732
Source: Rummagene, which extracts columns of genes from supplementary tables. Genes are given as human symbols even where the study used another organism, and not in the table's order.

Column: v1.xml-Table_1-Locus
Genes (6): GIGYF2 LRRK2 PARK7 PINK1 PRKN UCHL1
